Paper: PMC5000131
Source: Rummagene, which extracts columns of genes from supplementary tables. Genes are given as human symbols even where the study used another organism, and not in the table's order.

Column: fcvm-03-00028.nxml--Gene_symbol
Caption: diagnostic uncertainties. The most commonly altered genes involved in IPCDs are listed in Table **1**  The genes most commonly altered in cardiomyopathiesMYH7MYBPC3TNNT2TNNI3TPM1LBD3MYL2MYL3ACTC1KCNQ1KCNH2SCN5APKP2DSPDSG2DSC-2JUP
Genes (15): KCNH2, ACTC1, TNNI3, SCN5A, DSP, TNNT2, MYBPC3, MYH7, MYL3, JUP, TPM1, MYL2, DSG2, KCNQ1, PKP2
